Paper: PMC7935513
Source: Rummagene, which extracts columns of genes from supplementary tables. Genes are given as human symbols even where the study used another organism, and not in the table's order.

Column: fcell-09-622198.nxml--Antibodies
Caption: m6A readers including HNRNPA2B1, HNPNPC, HNRNPG, LRPPRC, and EIF3B could potentially undergo succinylation modification (**Table 5**)  The succinylation and ubiquitination modified lysine residues among 5 m6A regulatorsHNRNPA2B1HNRNPCRBMXLRPPRCEIF3B
Genes (5): SIRT5 LRPPRC KAT2A SIRT7 CPT1A

Column: fcell-09-622198.nxml--Protein
Genes (5): RBMX HNRNPC EIF3B LRPPRC HNRNPA2B1
